Gene lists read by software from the paper's tables and supplementary files (Rummagene). Names were converted to human gene symbols, whatever the organism studied; row order is not kept.

Genes (37): IFI6 CH25H ADAM17 IFITM1 PSG3 TLR3 MIF SDHA ACE2 CCL3 CXCL10 MX1 DNM1L IL1B OAS1 VEGFA NDUFA9 FIS1 CD14 SOD1 CGB3 CAT CXCL9 IFITM3 IFNB1 TMPRSS2 RAB5A CD8A IL10 IL6 COX4I1 CCL5 RIGI GSS IL4 CCL4 ACE
Column: pone.0283453.s004.docx-0-Acronym
Caption: Acronyms and abbreviations.(DOCX)  Click here for additional data file

Paper: PMC10035918
